Paper: PMC8511531
Source: Rummagene, which extracts columns of genes from supplementary tables. Genes are given as human symbols even where the study used another organism, and not in the table's order.

Column: Data_Sheet_4.CSV--GeneSymble
Caption: coefficient of Gene j, and Xj is the normalized expression value of Gene j (**Supplementary Table 4**)  Click here for additional data file
Genes (30): PSRC1, FTCD, SAMD13, HOXD8, VAT1L, KITLG, TRAT1, LGSN, FBXO5, PTPRCAP, GPC1, SCML4, NRAP, LPL, KLF2, MYCN, GZMH, GLDN, CELF6, RTL6, MPZL2, PRICKLE1, MACIR, SACK1D, SLC2A1, RHEBL1, ZCCHC18, PPARGC1A, IL15RA, PON1

Column: Data_Sheet_2.CSV--results_Hugo_Symbol
Caption: versus 16%, OBSCN (18 versus 5%), and ALB (12 versus 13%) (Figure 6E and **Supplementary Table 2**)  Click here for additional data file
Genes (661): ANKRD30B, TMEM132D, HUWE1, ZNF347, ANKRD11, UBR3, MAP3K4, IRS4, ABCA12, MUC5B, MOCOS, TMEM132E, ZNF521, NRXN1, USP34, SNTG2, SMG7, EVC2, COL11A1, ATP8A2, HERC1, MUC6, KIF21B, EVPL, STK32B, DNAH9, CFB, DOCK1, RANBP2, TEP1, NPAS3, DNAH3, ITPR3, SPECC1, ADRA1D, THSD7B, MYH6, COL19A1, FANCM, PATJ, ANKHD1, TNS3, CDHR2, NLRP12, AP2B1, HGF, EFNB2, CADPS, SYNE1, SF3B1, FURIN, VPS13B, CSMD3, DNAH1, ATP10A, ZNF208, GCN1, CELSR2, TLN1, CTNNB1, LRRK1, KCNA5, SLC8A1, LILRB5, TENM1, IRX1, EPHA4, CAMTA1, MYT1L, CADPS2, ZNF578, CLTC, ANO9, IL6ST, MYO10, EIF2AK4, ARHGEF12, MYO7A, DNAH6, VPS13C, GRIP1, POTEE, NBEAL1, MACC1, PKDREJ, RUNX1T1, ATP12A, IDH1, MAB21L1, AHNAK, DNAH17, CTTNBP2, MAP1B, LAMB2, LAMA1, SLC44A5, RB1, PCDHA13, KCTD16, ZFHX3, ADGRG4, TENM2, CHPF, COL9A1, ITGB5, BAZ2B, CNTN1, CCDC80, IGSF3, DMBT1, DOCK4, GPR63, ATP8A1, AXIN1, CACNA1S, WDR17, ZFYVE26, B4GALNT3, ADCY2, ZNF7, OR51G1, OBSCN, SAGE1, DNAH14, OTOGL, TRPA1, TRPC7, KIAA1549L, LAMA2, MEGF8, PLCB4, PCDH7, RYR2, CACNA1B, NOS1, DNAH7, ARID1B, SPEG, EPHA2, ATP1A2, IQSEC2, NUMA1, TRIP12, HIVEP1, CACNA2D1, PTPN13, DSCAML1, FHAD1, LAMA5, KMT2E, CLCN1, RAI14, FBXL7, IGSF9B, DHX9, ADAM12, GNAS, SLC9C1, ATR, CNGA3, TECTA, ITPR1, FLNB, NUP153, ICE1, SLC26A7, CEP290, DNAH2, TNR, ACVR2A, ADGRV1, MAP4K2, PAK5, C3, CELSR3, BSN, SETD2, ABCC8, CLTCL1, EYS, WNK2, GRXCR1, ZFPM2, ZNF638, MYO3A, AHNAK2, MUCL3, DNAH10, CREB3L3, ADAMTS13, TNN, HSPG2, MYO18A, DMXL1, CACNA1A, DENND4A, WDR87, ANK1, EPB41L3, PLCB1, LRRC7, UNC80, DOCK2, ACAN, SORCS3, SYCP2, KLHL33, DPP6, CPAMD8, CFAP46, DIP2C, DCC, PRUNE2, POLQ, XIRP2, RTL6, ZNF135, ZNF831, CARD11, CHD9, CLSTN2, HNF1A, ROBO1, SPTBN1, PXDN, TG, DISP3, UBR4, BRINP3, NID2, GLI2, TDRD5, FLNC, MYO3B, CSMD2, VPS13A, ABCA13, BLTP2, RBMXL3, SF3B3, SEZ6L2, NOTCH3, NYAP2, SLC30A1, ZFC3H1, FASN, PROSER1, PCDHB10, NRCAM, CNTNAP3, DYNC1H1, CELSR1, SI, APOB, MKI67, SOS1, DSCAM, PKD1L1, THBS3, ADAMTS20, MUC17, CEMIP, TENM4, MYOCD, SEMA6D, DNAH5, PTPRB, KEAP1, PKHD1, CTNNA2, GRM5, RGPD4, PREX2, MYO18B, ZNF536, GRM8, COL4A5, ATM, NPAP1, RYR3, SPAG17, OR2T4, STAB1, MIA3, TP53, PLXNA4, LZTR1, ZNF835, TOGARAM2, SPTA1, EGFLAM, KCNT1, SORL1, JAK1, ADCY8, ROBO2, TENM3, NLRP2, ALB, CACNA1E, UMODL1, NBAS, CNTLN, KIF26B, SACS, ANKRD26, RICTOR, SRCAP, PTPRQ, ASAP1, ASXL2, BAP1, KIF14, TSC1, ACACA, MSH6, AHCTF1, MCTP2, CSMD1, FMN1, ABCA4, TRERF1, NCOR2, DHX57, USH2A, ITPR2, ITGAD, MAN2A2, TSC2, ANO4, FAT2, KMT2C, CCT3, SEZ6L, SVEP1, NOS3, ARHGEF10L, ITPRID1, SEMA3E, NLGN1, TTN, WDFY3, KMT2D, ABCB1, AOX1, EEF1A1, ECPAS, TCF20, DAB2IP, COL6A5, CNTNAP2, RPS6KA6, PCDHB12, CDH18, DMD, GRIA1, PIK3CA, FER1L6, TPO, ADGRL4, KIT, BIRC6, CNTN5, SMARCA4, NUP133, PKP4, FAT3, DSPP, BCLAF1, ARID1A, ZNF318, ADAMTS19, COL5A3, ARID2, ATRNL1, RPS6KA3, ZNF716, UNC45B, TLR8, MISP, INTS1, COL5A1, CAND1, COL6A3, ZFHX4, ANKRD12, GBP2, DYSF, PTPRZ1, USP7, ZNF227, DNAH8, PRKDC, SPTBN2, REV3L, PLEC, TEK, ABCG5, CDKN2A, GRIA2, COL3A1, CDH9, CENPF, ZNF804B, DIDO1, MYH11, PLA2G4A, HTT, CHL1, CDH7, VWDE, MAGI2, ZNF469, CENPE, ZNF91, SCN10A, GRIN3A, PTPRK, JMJD1C, CHSY3, MCM10, NBEA, NF1, PIKFYVE, ABCC3, FLG, CTNND2, ASH1L, PTPRT, FHIP1A, GRIA4, CR1, LRRK2, PCNT, TTC3, PDZRN3, MECOM, RIMS1, RP1, BLTP1, CFAP61, TRPM8, CHST3, MGA, HELZ, MAST4, ITIH5, HMCN1, MUC16, MYO9B, ATG2B, ADGRB1, PRKD2, UBR2, UNC79, TCHH, MYH1, MAGEL2, SLCO6A1, NUP214, PCDHB16, ASPM, PPP1R3A, KNDC1, MUC2, OR2J3, PCDH11X, FBN2, CUL9, FREM2, HECTD4, CYLC1, CDH1, NEB, PDE3A, VCAN, CR2, MYH4, PTPRC, RIPOR3, MAP2, FBN1, NLGN4X, FMN2, ZSWIM6, FGA, MYCBP2, USP48, MUC4, POTEH, STXBP3, NXF3, SVIL, ADAMTS12, OR8H2, CHRNA7, PCNX2, NMUR2, NFE2L2, EHBP1L1, COL16A1, RELN, TTC21A, MYH15, TTI2, DCHS1, IGF2R, VWA5B2, INSRR, SPHKAP, C10orf90, COL12A1, ABCB5, ERCC4, PCDHA5, LRP1B, CUX1, FHOD3, HECW2, CDH11, FRAS1, FCRL5, STAB2, DNHD1, MPO, BPTF, COBLL1, CDH23, EFCAB13, MXRA5, GIN1, DNAH11, BEND3, LRP1, PCDH15, PLXNB3, CRB1, MYO9A, GABRG1, DDX60L, NLRP7, TGFBRAP1, ZNF99, ERBB4, HDAC9, PRKG1, ANK2, COL15A1, LRRIQ1, LAMA3, RFX7, SDK1, KANSL1, TNPO1, COL6A6, KIF19, HRNR, PDE4DIP, PSD2, TLL1, SHANK1, DCHS2, RESF1, KANK1, TPTE, SPEN, DST, KMT2B, DOCK8, C5, JAK3, MICAL3, ANK3, SIPA1L2, PLA2R1, NYNRIN, PDPR, GABRA6, CUX2, MLXIPL, ASAH2, SAMD9, ALK, FCGBP, COL22A1, SLC4A10, PLXND1, RYR1, MCM7, ADAMTS2, SCN1A, ARHGEF15, UNC13C, MYH7, GLI3, ADGRL3, ADAMTS9, CHD5, TRPC6, RASA1, JARID2, TRIM66, AXIN2, SYNE2, HIP1, ARFGEF3, APC, CUBN, PREX1, MAN2A1, HCN1, HYDIN, DYNC2H1, DCDC1, KPRP, MUSK, HEATR5B, LRFN5, TLN2, COL7A1, HERC2, KCNB2, MRC2, LY75-CD302, MACF1, ZNF804A, PCDHA8, ZNF98, SEMA3A, LGR6, PCDH11Y, MYH14, KIAA1217, LRP2, RGSL1, IGF1R, PCDH9, PCDHGA10, DTX3, ZDBF2, SPTAN1, FN1, OPRM1, IGDCC3, ATP13A1, BRD7, PKHD1L1, AFF2, PCDH18, WDFY4, DOCK10, FAT4, FLG2, SDK2, OVCH1, TRPS1, ALMS1, KMT2A, COL11A2, PCLO, PXDNL
